Paper: PMC9551114
Gene lists read by software from the paper's tables and supplementary files (Rummagene). Names were converted to human gene symbols, whatever the organism studied; row order is not kept.

Column: main.nxml--Unnamed_0; mmc1.docx-0-Gene_symbol
Caption: in the bone as compared to the bone marrow fraction (p < 0.05, all) (**Table 4**)  The relative quantification of representative bone marrow and mineralized bone genes in transiliac bone biopsies from 10 patients with CKDACTBRPL41B2MCD45 (PTPRC)MMP8OPG (TNFRSF11B)RANKL (TNFSF11)ALPLRUNX2FGF23SOSTCTSKACP5 (TRAP5b)
Genes (9): ACTB, MMP8, RUNX2, RPL41, B2M, CTSK, SOST, FGF23, ALPL
